Paper: PMC5010724
Source: Rummagene, which extracts columns of genes from supplementary tables. Genes are given as human symbols even where the study used another organism, and not in the table's order.

Column: 40478_2016_367_MOESM1_ESM.docx-0-Gene
Genes (43): PINK1, AXIN1, HSPA6, FMNL1, UBAP2, KIAA1614, HDAC10, MAPT, CLPTM1, MAP1B, SORT1, SMG6, MR1, RORC, PPP2R1B, UBQLN1, SORL1, PLCG1, SQSTM1, DPH1, WDR81, GRN, LRRC37A2, SERPINF1, PLCD3, TTBK1, SPPL2C, RTN4RL1, SNCAIP, SMYD4, EXT2, TREM2, NECTIN2, UBAP1, APOC1, GOSR2, LRRK2, PRKN, SGSM2, PICALM, NPEPPS, ARHGAP27, PSEN2

Column: 40478_2016_367_MOESM1_ESM.docx-1-Gene
Genes (65): CAMK2B, UBQLN1, SORT1, UBE2V2, PPP3CA, MRNIP, PSEN2, CLU, SNCAIP, NR4A2, TTBK1, CDKL3, THNSL2, GYPC, PACRG, TARDBP, PPP3CC, MOBP, DAB1, ZNF621, RORC, SET, MAP1B, UCHL1, CHMP2B, HSPA1L, PINK1, UBAP2, CTNNB1, EIF2AK3, PRKACB, OMA1, CCR8, CCR2, MARK1, SLC25A38, THSD7A, STX6, NUDT6, GSK3B, HSPA6, RPIA, TMEM106B, SQSTM1, UBAP1, TREM2, EPHX2, FYN, CASP3, XPR1, PRKACG, PARK7, UBE2D4, KIF24, CDK5, KIAA1614, BIN1, FGF2, MR1, COPA, NCSTN, SPMIP9, PRKN, RNF19A, HSPA4

Column: 40478_2016_367_MOESM1_ESM.docx-2-Gene
Genes (61): SLC25A38, RORC, NR4A2, UBE2D4, GYPC, KIAA1614, HSPA1L, NCSTN, CTNNB1, BIN1, SPMIP9, CCR2, XPR1, UBAP2, THNSL2, STX6, UBQLN1, MOBP, CASP3, TTBK1, DAB1, GSK3B, PINK1, MRNIP, PSEN2, EIF2AK3, PRKN, CDKL3, FYN, UBE2V2, THSD7A, NUDT6, SQSTM1, PRKACG, SORT1, ZNF621, OMA1, PRKACB, TMEM106B, PARK7, EPHX2, CLU, PACRG, UBAP1, MARK1, HSPA6, PPP3CC, CAMK2B, RNF19A, KIF24, CCR8, UCHL1, HSPA4, TREM2, COPA, MR1, MAP1B, RPIA, PPP3CA, SNCAIP, CHMP2B

Column: 40478_2016_367_MOESM1_ESM.docx-4-Gene_Name
Genes (154): CDKL3, SRR, KIAA1614, FRAT2, ANP32A, NR4A2, MAP1B, HSPA8, GOSR2, EIF2AK3, KANSL1, NPEPPS, CAMK2B, PPP3CA, SERPINF2, LRRK2, GRN, PPME1, MAPK12, HSPA1L, UBE2V1, FUS, APOE, DCAKD, EXT2, TARDBP, TAF15, TMEM106B, UCHL1, LRRC37A, UBQLN1, UBE2V2, NCSTN, PFN1, PPP2CB, CLU, PIN1, SPATA32, PSEN2, UBE2N, TREM2, HSPA4, GSK3A, AXIN1, VCP, SORL1, SET, MRNIP, TOMM40, PSEN1, RPA1, NMT1, JMJD8, HEXIM1, LRRC37A2, PPP1CB, CDK5R1, CCL2, UBAP1, RTN4RL1, PPP1CC, OVCA2, STX6, HEXIM2, XPR1, MAPK8, VAPB, ANP32D, USP14, SPPL2C, SEPTIN11, PPP3CB, GSK3B, CAMK2G, TAF12, APOC2, ACBD4, HDAC10, PRKACB, TBX21, MR1, STUB1, CDK5, PRKACA, NECTIN2, SPMIP9, SORT1, STH, CARNS1, SMG6, FGF2, PRKN, ARHGAP27, DPH1, SOD1, FYN, BAG5, APP, TSR1, EWSR1, PPP1CA, CHMP2B, RPSA, PINK1, CCR2, BIN1, ACCS, CLPTM1, PLCD3, PLCG1, PLEKHM1, CASP3, PICALM, LCMT1, HSPA6, SERPINF1, RORC, NUDT6, MAPK11, MAPT, PRNP, OPTN, FMNL1, GATA3, MOBP, UBE2D4, PPP3CC, CRHR1, SGSM2, CTNNB1, RPRML, CSNK1D, SQSTM1, RPIA, SMYD4, HSPA2, SNCAIP, BECN1, PARK7, APOC1, TTBK1, NSF, PRKACG, MARK1, SLC25A38, UBAP2, PPP2R1A, WDR81, DAB1, WNT9B, RNF19A, CSNK1E, PPP2R1B, WNT3
